Gene lists read by software from the paper's tables and supplementary files (Rummagene). Names were converted to human gene symbols, whatever the organism studied; row order is not kept.

Genes (31): SMAD4, ERBB2, BCL9, ATM, SMAD2, ALK, HSPG2, TP53, PTEN, PCBP1, MAP2K1, ACVR2A, EPHA3, BRAF, SOX9, SMAD3, AMER1, PIK3CA, TCF7L2, SMARCA4, APC, FAT4, POLE, LRP1B, ARID1A, BCL9L, FBXW7, KMT2C, POLD1, KRAS, ERBB3
Column: 41467_2022_30916_MOESM3_ESM.xlsx-figure5muts-Gene

Genes (36): AMER1, FBXW7, TCF7L2, ACVR2A, PTEN, SMAD2, APC, MAP2K1, SMAD4, DUSP16, SMARCA4, ATM, PIK3CA, SOX9, GNAS, POLD1, MAP2K4, SMAD3, NRAS, BRAF, BCL9L, ERBB2, TP53, BCL9, POLE, CTNNB1, ARID1A, PCBP1, LRP1B, RNF43, KRAS, TGIF1, ERBB3, MTOR, ALK, KMT2C
Column: 41467_2022_30916_MOESM3_ESM.xlsx-figure5control-Gene; 41467_2022_30916_MOESM3_ESM.xlsx-supp7control-Gene

Genes (37): EPHA3, AMER1, TP53, HSPG2, ACVR2A, SOX9, MTOR, BCL9, ALK, PIK3CA, ERBB3, SMAD2, PCBP1, TGIF1, CTNNB1, APC, LRP1B, POLE, SMARCA4, BCL9L, GNAS, ERBB2, SMAD3, FAT4, RNF43, KRAS, BRAF, ATM, PTEN, MAP2K1, KMT2C, TCF7L2, ARID1A, POLD1, FBXW7, NRAS, SMAD4
Column: 41467_2022_30916_MOESM3_ESM.xlsx-supp7muts-Gene

Genes (9): KRAS, SMAD2, TAF1L, APC, ROBO2, SMAD4, ERBB3, AMER1, PIK3CA
Column: 41467_2022_Article_30916.nxml--Gene
Caption: Somatic mutations were compared between the 19 MUTYH positives and 5,35**2**  Significantly enriched individual somatic mutations, as well as genes significantly affected by non-synonymous somatic mutations, observed in more than two MUTYH positive tumorsKRASPIK3CAAMER1ROBO2TAF1LSMAD4SMAD2APCERBB3

Paper: PMC9170691
